Source: Rummagene, which extracts columns of genes from supplementary tables. Genes are given as human symbols even where the study used another organism, and not in the table's order.

Genes (10): CCR9, FFAR1, GLP1R, CALCR, NTSR1, APLNR, LPA, GCGR, CCR2, CCR5
Column: fphar-09-00128.nxml--Receptor_type

Paper: PMC5854945
